Paper: PMC8813921 (part 1 of 2)
Source: Rummagene, which extracts columns of genes from supplementary tables. Genes are given as human symbols even where the study used another organism, and not in the table's order.

Column: 41467_2022_28265_MOESM12_ESM.xlsx-Sheet1-Suppl_Data_9_siRNA_catalog_numbers_and_sequences
Caption: from Dharmacon® (Horizon Discovery Ltd.). Catalog numbers and sequences are specified in Supplementary Data **9**  Supplementary Data 9
Genes (50): ACVR1, CAMK2A, CAMKK1, CAMKK2, CDC42BPA, CDC42BPB, CDK1, CDK2, CSNK2A1, DAPK2, DENR, EEF2K, EIF2AK3, GRK2, HIPK1, IRAK4, LIMK1, LRRK2, MAP3K15, MAP4K5, MCTS1, MINK1, MST1, NEK11, NEK2, NEK9, PBK, PHKG2, PLK1, PLK2, PLK3, PLK4, PRKCA, PRKCB, PRKCD, PRKCE, PRKCH, PRKCQ, PRKCZ, PRKDC, PRKG1, RPS6KA3, SIK2, SLK, SRPK1, STK3, TBK1, TTBK1, TTBK2, WNK3

Column: 41467_2022_28265_MOESM8_ESM.xlsx-Sheet1-Unnamed_1
Caption: to synchronize cells in mitosis such as nocodazole, and to a lesser extent the Eg**5**  Supplementary Data 5
Genes (686): AAMDC, ABHD14A, ABHD5, ABL2, ABLIM2, ABR, ABTB2, ACD, ACOT9, ACVR1, ADAM12, ADGRA2, ADGRB2, ADGRD1, ADGRG1, AFDN, AGA, AK4, AKAP12, AKIRIN1, ALDH2, AMIGO2, AMOTL2, ANPEP, ANTXR1, ANXA1, ANXA3, APBB2, APLP1, ARFGAP3, ARHGAP26, ARHGAP45, ARHGEF18, ARHGEF28, ARHGEF3, ARID5A, ARL6IP1, ARMCX2, ARMCX6, ARRDC2, ASAP2, ASRGL1, ATF5, ATP13A2, ATP5IF1, ATP6V1D, ATP8B3, B2M, BAIAP2, BAMBI, BASP1, BBLN, BCAM, BCAR1, BCAR3, BCL3, BCORL1, BHLHE40, BICC1, BIRC2, BMAL1, BMP1, BMP2K, BMP6, BPGM, BRIP1, BTG1, C1S, C1orf122, C1orf50, C3, CACHD1, CADM1, CAMK1D, CAPG, CAPRIN2, CARD19, CASP1, CASP4, CAV1, CAVIN1, CCDC80, CCN1, CCN2, CCN3, CCND3, CD24, CD44, CD59, CD63, CD68, CD82, CD83, CD99, CDC34, CDH2, CDK6, CDKN1A, CDKN2A, CDR2L, CEMIP2, CEP76, CGA, CHRNA9, CHST11, CHST3, CLEC2B, CLIC4, CLIP2, CLTA, CLU, CMIP, CNN2, CNN3, CNOT4, COL15A1, COL18A1, COL4A1, COL4A2, COL5A1, COL7A1, COL8A1, COMMD3, CPE, CRABP2, CREM, CRIP1, CRLF1, CRTC2, CSGALNACT2, CSPG4, CSRNP1, CSRNP2, CSRP1, CSRP2, CTSV, CTSZ, CXCR4, CYBA, CYFIP2, CYLD, CYP2S1, CYSRT1, CYSTM1, CYTH1, DAAM1, DAB2, DAP, DAPK3, DCBLD1, DDAH1, DDAH2, DDHD1, DDX60L, DENND2B, DGKA, DHRS7B, DIPK1A, DLGAP4, DLX2, DMBT1, DMD, DMWD, DNAJB2, DNAJC1, DNAJC30, DNER, DTX2, DUSP1, DUSP7, DYNLT1, EFNA4, EGFR, EGLN1, EHD1, EIF4EBP2, ELFN2, ELK3, EMP2, ENC1, EPAS1, EPHA2, EPHB2, EPHX1, EPPK1, EVA1C, F3, FAAP20, FADS3, FBLN1, FBN1, FERMT1, FGF2, FGFR1, FHL1, FHL2, FHL3, FHOD3, FLNB, FN1, FNBP1L, FNDC3B, FOSL1, FOSL2, FOXC1, FOXK1, FOXP1, FSCN1, FSTL1, FSTL3, FURIN, FXYD5, FZD8, GABARAPL1, GABPB2, GADD45A, GADD45B, GALNS, GATA6, GATM, GBP1, GBP2, GBP3, GDA, GDF15, GDPD5, GLI2, GLIPR1, GLIS2, GLIS3, GMIP, GNAS, GPRC5A, GPX1, GRAMD1B, GRAMD2B, GRIN2D, GRN, GSDME, GSN, GSTT2B, H2AC20, H2AC6, H2AJ, H2AX, H2BC11, H2BC12, H2BC4, H2BC5, H4C14, H4C15, HCFC1R1, HCN2, HERC5, HERC6, HLA-A, HLA-B, HLA-C, HLA-E, HM13, HMG20B, HNMT, HOMER3, HRH1, ICAM1, IDH2, IER2, IER3, IER5, IFI44, IFIT1, IFIT2, IFIT3, IFT46, IGF1R, IGF2BP3, IGFBP4, IGFBP6, IGFBP7, IGSF3, IKBIP, IL11, IL18, IL32, IL4R, IL6, IL7R, INAVA, INO80C, INSL4, IQCJ-SCHIP1, IRAK2, IRF1, IRS1, IRS2, ISG15, ITGA1, ITGA2, ITGA5, ITGA6, ITPKB, ITPRIP, JAG1, JAK1, JOSD2, JPT1, JUN, JUNB, KCNJ12, KCNJ18, KCNK1, KDELR3, KDM5B, KDM6B, KLF10, KLF4, KLF6, KLHL26, KLHL42, KRAS, KRT14, KRT16, KRT17, KRT7, KRT8, KRT80, KRT81, KRT83, KRT84, LAMA3, LAMA4, LAMB3, LEPROTL1, LETM2, LGALS1, LGALS3, LGMN, LIMA1, LIMS1, LITAF, LMO7, LOX, LOXL2, LOXL3, LRIG1, LRRC8A, LRRC8C, LRRC8E, LTBP1, LTBP3, LYPD3, LYPLAL1, MAFK, MAML3, MAP1B, MAP1LC3B, MAP1LC3B2, MAP2K3, MATN2, MB21D2, MCL1, MDFIC, MEAK7, MED15, MET, MFAP2, MFSD12, MGAT5B, MIB2, MICALL1, MIDN, MITF, MMP15, MMP17, MMP2, MST1R, MT2A, MYADM, MYH11, MYL6, MYL9, MYO10, MYORG, MYPN, NABP1, NAV2, NCOA7, NCOR2, NDEL1, NDRG1, NEDD9, NFKB2, NFKBIE, NHERF1, NHSL1, NOCT, NPAS2, NPC2, NR4A1, NRP1, NUAK1, NUAK2, NYAP2, OAS1, OASL, OCIAD2, OLFM1, OLR1, OPTN, ORMDL2, OSBP2, OSBPL2, OSBPL3, OSTF1, P3H2, P4HA3, PACS1, PALLD, PALM2AKAP2, PALMD, PAPPA, PAPSS2, PCDH7, PDGFRB, PDK4, PDLIM5, PDLIM7, PEA15, PERP, PFKFB4, PGM2L1, PHC2, PHLDA1, PHLDA2, PHLDA3, PHLDB1, PHLDB2, PICALM, PID1, PIK3R1, PIP5K1C, PITPNC1, PLAT, PLAU, PLAUR, PLCB4, PLCL2, PLD3, PLEK2, PLEKHG2, PLEKHO2, PLK3, PLOD2, PLXNA3, PMEPA1, PNPLA2, POLD4, PORCN, PPDPF, PPIC, PPP1R13B, PPP1R13L, PPP1R15A, PPP1R18, PRAF2, PRAG1, PRDX5, PRKCE, PRKCH, PRNP, PROSER2, PRR13, PRR5L, PRSS23, PTGES, PTGS2, PTK6, PTPRK, PTRHD1, PTTG1IP, PXDC1, PXN, QNG1, RAB32, RABAC1, RAC2, RAET1G, RAET1L, RAP1B, RAP1GAP, RAPGEF2, RASSF3, RBMS1, RBMS2, RBPMS, RELB, RELT, RERE, RGS12, RGS2, RHOB, RHOD, RHOF, RIGI, RIMKLB, RIMS1, RIT1, RND3, RNF182, RNF19B, RPS27L, RRAS, RRAS2, RTKN2, RTN4, RUSC2, S100A10, S100A13, S100A16, SACK1H, SAMD9, SAT1, SCARA3, SDC4, SDCBP, SELENOM, SEMA3C, SERINC2, SERPINB5, SERPINB8, SERPINE1, SERPINE2, SERPINI1, SERTAD1, SETD7, SGCB, SH2D2A, SH2D3A, SH3BGRL3, SH3KBP1, SH3PXD2B, SHB, SHROOM3, SIPA1L2, SIRT2, SIRT6, SLC10A3, SLC12A7, SLC22A4, SLC27A2, SLC75A1, SLFN5, SMAD3, SMTN, SNAI1, SNAI2, SOX13, SPAG1, SPHK1, SPOCK1, SRF, SRGN, SRPX, STAT5A, STAT5B, STC2, STK17A, STK38L, STRA6, STS, STX1A, SULF2, SYNC, SYNJ2, SYNPO, TANK, TAX1BP3, TBC1D2, TCEAL8, TCF7L2, TCIM, TCP11L1, TDRD7, TFAP2C, TFEB, TFPI2, TGFB1, TGFB1I1, TGFBI, TGFBR2, TGIF1, TGM2, THBS1, TIMP1, TIMP2, TINAGL1, TJP2, TLX3, TM4SF1, TMBIM1, TMC7, TMEM184B, TMEM45A, TMEM87B, TNFAIP1, TNFAIP3, TNFAIP8, TNFRSF12A, TNIP1, TNK2, TNNT1, TNXB, TOM1L2, TOR4A, TP53RK, TPBG, TPM1, TPM4, TPRA1, TPST1, TRAK1, TRANK1, TRIM36, TRIML2, TRIO, TRIOBP, TSC22D1, TSC22D2, TSKU, TSPAN12, TSPAN14, TSPAN8, TUBA4A, TUBA4B, TUBB2A, TUBB2B, TUBB3, TUBB6, TUFT1, TYMP, UACA, UBALD1, UBASH3B, UBE2H, UBE2S, UBTD1, ULBP2, ULK1, UQCR11, USP20, VASN, VASP, VCL, VGLL3, VGLL4, VPS37B, WDR45, WEE1, WFDC1, WNT5A, WWC1, WWTR1, YIPF5, ZBTB38, ZBTB4, ZBTB47, ZBTB7A, ZC3H12A, ZCCHC14, ZFP36L1, ZFP64, ZFYVE1, ZHX2, ZMYND8, ZNF114, ZNF251, ZNF319, ZNF385A, ZNF462, ZNF503, ZNF57, ZNF703, ZNF787, ZNF860, ZSWIM6, ZYX

Column: 41467_2022_28265_MOESM8_ESM.xlsx-Sheet1-Unnamed_2
Caption: to synchronize cells in mitosis such as nocodazole, and to a lesser extent the Eg**5**  Supplementary Data 5
Genes (694): AAMDC, ABHD14A, ABHD5, ABL2, ABLIM2, ABR, ABTB2, ACD, ACOT9, ACVR1, ADAM12, ADAM9, ADGRA2, ADGRB2, ADGRD1, ADGRG1, AFDN, AGA, AK4, AKAP12, AKIRIN1, ALDH2, AMIGO2, AMOTL2, ANPEP, ANTXR1, ANXA1, ANXA3, APBB2, APLP1, ARFGAP3, ARHGAP26, ARHGAP45, ARHGEF18, ARHGEF28, ARHGEF3, ARID5A, ARL6IP1, ARMCX2, ARMCX6, ARRDC2, ASAP2, ASRGL1, ATF5, ATP13A2, ATP5IF1, ATP6V1D, ATP8B3, B2M, BAIAP2, BAMBI, BASP1, BBLN, BCAM, BCAR1, BCAR3, BCL3, BCORL1, BHLHE40, BICC1, BIRC2, BMAL1, BMP1, BMP2K, BMP6, BPGM, BRIP1, BTG1, C1S, C1orf122, C1orf50, C3, CACHD1, CADM1, CAMK1D, CAPG, CAPRIN2, CARD19, CASP1, CASP4, CAV1, CAVIN1, CCDC80, CCN1, CCN2, CCN3, CCND3, CD24, CD44, CD59, CD63, CD68, CD82, CD83, CD99, CDC34, CDH2, CDK6, CDKN1A, CDKN2A, CDR2L, CEMIP2, CEP76, CGA, CHRNA9, CHST11, CHST3, CLEC2B, CLIC4, CLIP2, CLTA, CLU, CMIP, CNN2, CNN3, CNOT4, COL15A1, COL18A1, COL4A1, COL4A2, COL5A1, COL7A1, COL8A1, COMMD3, CPE, CRABP2, CREM, CRIP1, CRLF1, CRTC2, CSGALNACT2, CSPG4, CSRNP1, CSRNP2, CSRP1, CSRP2, CTSV, CTSZ, CXCR4, CYBA, CYFIP2, CYLD, CYP2S1, CYSRT1, CYSTM1, CYTH1, DAAM1, DAB2, DAP, DAPK3, DCBLD1, DDAH1, DDAH2, DDHD1, DDX60L, DENND2B, DGKA, DHRS7B, DIPK1A, DLGAP4, DLX2, DMBT1, DMD, DMWD, DNAJB2, DNAJC1, DNAJC30, DNER, DTX2, DUSP1, DUSP7, DYNLT1, EFNA4, EGFR, EGLN1, EHD1, EIF4EBP2, ELFN2, ELK3, EMP2, ENC1, EPAS1, EPHA2, EPHB2, EPHX1, EPPK1, EVA1C, F3, FAAP20, FADS3, FBLN1, FBN1, FERMT1, FGF2, FGFR1, FHL1, FHL2, FHL3, FHOD3, FLNB, FN1, FNBP1L, FNDC3B, FOSL1, FOSL2, FOXC1, FOXK1, FOXP1, FSCN1, FSTL1, FSTL3, FURIN, FXYD5, FZD8, GABARAPL1, GABPB2, GADD45A, GADD45B, GALNS, GATA6, GATM, GBP1, GBP2, GBP3, GDA, GDF15, GDPD5, GLI2, GLIPR1, GLIS2, GLIS3, GMIP, GNAS, GPRC5A, GPX1, GRAMD1B, GRAMD2B, GRIN2D, GRN, GSDME, GSN, GSTT2, GSTT2B, H2AC18, H2AC19, H2AC20, H2AC6, H2AJ, H2AX, H2BC11, H2BC12, H2BC4, H2BC5, H4C14, H4C15, HCFC1R1, HCN2, HERC5, HERC6, HLA-A, HLA-B, HLA-C, HLA-E, HM13, HMG20B, HNMT, HOMER3, HOMEZ, HRH1, ICAM1, IDH2, IER2, IER3, IER5, IFI44, IFIT1, IFIT2, IFIT3, IFT46, IGF1R, IGF2BP3, IGFBP4, IGFBP6, IGFBP7, IGSF3, IKBIP, IL11, IL18, IL32, IL4R, IL6, IL7R, INAVA, INO80C, INSL4, IQCJ-SCHIP1, IRAK2, IRF1, IRS1, IRS2, ISG15, ITGA1, ITGA2, ITGA5, ITGA6, ITPKB, ITPRIP, JAG1, JAK1, JOSD2, JPT1, JUN, JUNB, KCNJ12, KCNJ18, KCNK1, KDELR3, KDM5B, KDM6B, KLF10, KLF4, KLF6, KLHL26, KLHL42, KRAS, KRT14, KRT16, KRT17, KRT7, KRT8, KRT80, KRT81, KRT83, KRT84, LAMA3, LAMA4, LAMB3, LEPROTL1, LETM2, LGALS1, LGALS3, LGMN, LIMA1, LIMS1, LITAF, LMO7, LOX, LOXL2, LOXL3, LRIG1, LRRC8A, LRRC8C, LRRC8E, LTBP1, LTBP3, LYPD3, LYPLAL1, MAFK, MAML3, MAP1B, MAP1LC3B, MAP1LC3B2, MAP2K3, MATN2, MB21D2, MCL1, MDFIC, MEAK7, MED15, MET, MFAP2, MFSD12, MGAT5B, MIB2, MICA, MICALL1, MIDN, MITF, MMP15, MMP17, MMP2, MST1R, MT2A, MYADM, MYH11, MYL6, MYL9, MYO10, MYORG, MYPN, NABP1, NAV2, NCOA7, NCOR2, NDEL1, NDRG1, NEDD9, NFKB2, NFKBIE, NHERF1, NHSL1, NOCT, NPAS2, NPC2, NR4A1, NRP1, NUAK1, NUAK2, NYAP2, OAS1, OASL, OCIAD2, OLFM1, OLR1, OPTN, ORMDL2, OSBP2, OSBPL2, OSBPL3, OSTF1, P3H2, P4HA3, PACS1, PALLD, PALM2AKAP2, PALMD, PAPPA, PAPSS2, PCDH7, PDGFRB, PDK4, PDLIM5, PDLIM7, PEA15, PERP, PFKFB4, PGM2L1, PHC2, PHLDA1, PHLDA2, PHLDA3, PHLDB1, PHLDB2, PICALM, PID1, PIK3R1, PIP5K1C, PITPNC1, PLAT, PLAU, PLAUR, PLCB4, PLCL2, PLD3, PLEK2, PLEKHG2, PLEKHO2, PLK3, PLOD2, PLXNA3, PMEPA1, PNPLA2, POLD4, PORCN, PPDPF, PPIC, PPP1R13B, PPP1R13L, PPP1R15A, PPP1R18, PRAF2, PRAG1, PRDX5, PRKCE, PRKCH, PRNP, PROSER2, PRR13, PRR5L, PRSS23, PTGES, PTGS2, PTK6, PTPRK, PTRHD1, PTTG1IP, PXDC1, PXN, QNG1, RAB32, RABAC1, RAC2, RAET1G, RAET1L, RAP1B, RAP1GAP, RAPGEF2, RASSF3, RBMS1, RBMS2, RBPMS, RELB, RELT, RERE, RGS12, RGS2, RHOB, RHOD, RHOF, RIGI, RIMKLB, RIMS1, RIT1, RND3, RNF182, RNF19B, RPS27L, RRAS, RRAS2, RTKN2, RTN4, RUSC2, RYBP, S100A10, S100A13, S100A16, SACK1H, SAMD9, SAT1, SCARA3, SDC4, SDCBP, SELENOM, SEMA3C, SERINC2, SERPINB5, SERPINB8, SERPINE1, SERPINE2, SERPINI1, SERTAD1, SETD7, SGCB, SH2D2A, SH2D3A, SH3BGRL3, SH3KBP1, SH3PXD2B, SHB, SHROOM3, SIPA1L2, SIRT2, SIRT6, SLC10A3, SLC12A7, SLC22A4, SLC27A2, SLC75A1, SLFN5, SMAD3, SMTN, SNAI1, SNAI2, SOD2, SOX13, SPAG1, SPHK1, SPOCK1, SRF, SRGN, SRPX, STAT5A, STAT5B, STC2, STK17A, STK38L, STRA6, STS, STX1A, SULF2, SYNC, SYNJ2, SYNPO, TANK, TAX1BP3, TBC1D2, TCEAL8, TCF7L2, TCIM, TCP11L1, TDRD7, TFAP2C, TFEB, TFPI2, TGFB1, TGFB1I1, TGFBI, TGFBR2, TGIF1, TGM2, THBS1, TIMP1, TIMP2, TINAGL1, TJP2, TLX3, TM4SF1, TMBIM1, TMC7, TMEM184B, TMEM45A, TMEM87B, TNFAIP1, TNFAIP3, TNFAIP8, TNFRSF12A, TNIP1, TNK2, TNNT1, TNXB, TOM1L2, TOR4A, TP53RK, TPBG, TPM1, TPM4, TPRA1, TPST1, TRAK1, TRANK1, TRIM36, TRIML2, TRIO, TRIOBP, TSC22D1, TSC22D2, TSKU, TSPAN12, TSPAN14, TSPAN8, TUBA4A, TUBA4B, TUBB2A, TUBB2B, TUBB3, TUBB6, TUFT1, TYMP, UACA, UBALD1, UBASH3B, UBE2H, UBE2S, UBTD1, ULBP2, ULK1, UQCR11, USP20, VASN, VASP, VCL, VGLL3, VGLL4, VPS37B, WDR45, WEE1, WFDC1, WNT5A, WWC1, WWTR1, YIPF5, ZBTB38, ZBTB4, ZBTB47, ZBTB7A, ZC3H12A, ZCCHC14, ZFP36L1, ZFP64, ZFYVE1, ZHX2, ZMYND8, ZNF114, ZNF251, ZNF319, ZNF385A, ZNF462, ZNF503, ZNF57, ZNF703, ZNF787, ZNF860, ZSWIM6, ZYX

Column: 41467_2022_28265_MOESM6_ESM.xlsx-Sheet1_2-Unnamed_1
Caption: Since DENR is a translation re-initiation factor, we asked what impact Ser7**3**  Supplementary Data 3
Genes (112): ABCC3, ABLIM1, ADAT1, AGRN, ARAF, ARIH2, ASB8, ATF4, BCL9L, BLTP3A, BMP2K, BRD4, BTG1, CACUL1, CAMSAP2, CARMIL1, CCSER2, CDKL5, CGGBP1, CIC, COL5A1, COL7A1, CUL5, DCAF6, DENND4B, DENR, DGKZ, DOCK5, DOK4, DPP9, DROSHA, DUSP4, ECSIT, EP300, EPC1, EXOC5, EYA3, FAM91A1, FASN, FYN, GLIS2, GPAT4, HCFC1, HDAC7, HIKESHI, HMGXB3, ICE2, IFNAR1, JARID2, KATNIP, KDM6A, KRIT1, LZTS2, MAP2K5, MAP2K6, MARF1, MECP2, METTL18, MICAL3, MMS22L, MPRIP, MRTFA, MRTFB, MYO10, NADK, NARF, NAV2, NCOR2, NFIA, NIPA2, NPIPB3, PDE4DIP, PIH1D1, PIK3R1, PIK3R2, PITX1, PLEC, PLEKHM1, PNMA1, POMK, PPP1R9B, PPP2R5E, QRSL1, RAI1, RBIS, REPS1, RNF41, RPS6KA4, SACK1H, SCAP, SCML2, SGO1, SHOC2, SIRAL2, SYNPO, TARS2, TBL1X, TIMM21, TMEM60, TNRC18, TRIM26, TSSC4, UHMK1, USP1, WDR62, WWC1, ZBTB38, ZFP64, ZMIZ2, ZNF507, ZNF765, ZP3

Column: 41467_2022_28265_MOESM10_ESM.xlsx-Sheet1-Unnamed_2
Caption: of target mRNAs in mitotic cells as in interphase cells, or whether phosphorylation on Ser**7**  Supplementary Data 7
Genes (1027): ABCC10, ABCD4, ABHD14B, ABHD17B, ABI2, ABL1, ABL2, ABLIM1, ABTB2, ACACB, ACADS, ACOX3, ACTMAP, ADA, ADCY7, ADGRA2, ADGRB2, ADGRL1, ADH5, ADIPOR1, ADO, AFDN, AFF1, AFMID, AGAP3, AGO3, AGTPBP1, AIDA, AK4, AKAP17A, AKAP8L, AKR1C4, ALDH16A1, ALDH3B1, ALG13, ALKBH2, ALKBH7, ALKBH8, AMACR, AMZ2, ANK1, ANKRD13D, ANKRD27, ANKRD44, ANKRD54, ANXA3, APBB2, ARAF, ARHGAP11A, ARHGAP11B, ARHGAP12, ARHGAP17, ARHGAP45, ARHGEF11, ARHGEF17, ARHGEF28, ARIH2, ARL13B, ARMCX2, ARMCX4, ARRDC2, ASAH2B, ASB1, ASB8, ASCC3, ASF1A, ASPSCR1, ASXL1, ATAD5, ATAT1, ATE1, ATF2, ATF4, ATG101, ATG16L1, ATG2B, ATG4D, ATP13A2, ATP5F1D, ATP5IF1, ATP6V1B2, ATP8B2, ATRX, AUNIP, B3GALNT1, B3GNT9, BACE1, BAD, BAHCC1, BAZ2A, BBIP1, BBS1, BBS7, BCL2L12, BCL7B, BECN1, BICD1, BICRA, BIVM, BLOC1S4, BLTP1, BLTP3A, BLVRA, BMAL1, BMP2K, BRD10, BROX, BTBD7, BTD, BTG1, BTN3A1, BTN3A2, BTN3A3, BTRC, BUD13, C11orf24, C19orf47, C1orf122, C1orf50, C2orf42, C9orf40, C9orf85, CABLES1, CACHD1, CACNA1G, CACTIN, CACUL1, CAMK1, CAMKMT, CAMLG, CAMSAP2, CAPRIN2, CARD10, CARD19, CARD6, CARMIL1, CARMIL2, CASD1, CASP8AP2, CAVIN1, CBX6, CCDC125, CCDC138, CCDC174, CCDC28B, CCDC32, CCDC85B, CCNI, CCNL2, CCP110, CCSER2, CD63, CDAN1, CDC42BPA, CDC42EP1, CDC42EP3, CDK17, CDK4, CDK5RAP2, CDK5RAP3, CDKL5, CDKN2A, CDR2, CDR2L, CEBPB, CENPA, CENPM, CEP131, CEP162, CEP170B, CEP350, CEP76, CEP89, CERT1, CGGBP1, CHAMP1, CHD2, CHN1, CHRNA5, CIAO2A, CISD3, CLEC16A, CLMP, CLN3, CLP1, CNOT4, CNST, CNTNAP1, CNTRL, CNTROB, COG6, COL27A1, COL3A1, COMTD1, COPS7B, COPS9, COX10, CPAP, CRACD, CRAMP1, CRCP, CRKL, CRLF1, CRLF3, CROCC, CSAG1, CSNK1D, CSTF3, CSTPP1, CTBP2, CTDSP1, CTIF, CTSF, CUX1, DAXX, DBF4, DCAF11, DCAF12, DCAF4, DCAF6, DCLRE1A, DDA1, DDR1, DDX51, DENND2B, DENR, DGKE, DHRS4L2, DHX34, DIAPH2, DIP2B, DIS3L2, DISP2, DLG4, DLG5, DLST, DMBT1, DMKN, DNAJA4, DNAJC10, DNAJC2, DNMBP, DNMT3A, DNPH1, DOCK4, DOCK5, DOHH, DOK4, DOP1A, DPH2, DPP7, DPP9, DPY19L3, DR1, DRC4, DROSHA, DUS1L, DUSP23, DVL1, E2F2, E2F6, ECHDC1, ECI1, ECSIT, EFCAB7, EGFL7, EGLN2, EID2, EIF4EBP2, ELFN2, ELP5, EML4, EMP2, ENGASE, ENO2, ENOSF1, ENOX1, ENTPD4, ENTREP3, EP300, EPHB2, EPN1, EPPK1, ERBIN, ERICH1, ESCO1, ETAA1, ETFDH, EVA1C, EXO1, EXOC5, EXOG, EZH1, F12, FAAP100, FAAP20, FAM114A1, FAM114A2, FAM120C, FAM133B, FAM13B, FAM204A, FAM222B, FAM91A1, FANCM, FBXL3, FBXO46, FBXW9, FCSK, FERRY3, FGF2, FGFR1, FGFRL1, FHOD3, FIG4, FIRRM, FIS1, FIZ1, FLCN, FLYWCH1, FMNL3, FOSL1, FSTL3, FTH1, FTL, FURIN, FXN, FYN, FYRD1, GADD45A, GAL, GALM, GAS2L1, GAS2L3, GAS6, GATA2, GCFC2, GDF15, GDPD5, GET4, GGPS1, GINS1, GIPC1, GIT1, GLCCI1, GLI2, GLIS2, GLUL, GMIP, GNPDA2, GOLPH3, GPAM, GPANK1, GPAT4, GPATCH3, GPBP1, GPBP1L1, GPSM2, GRAMD1A, GRK5, GSTM5, GTF2H2, GTF2H2C, GTPBP8, GUCD1, GULP1, H2AX, H2BC5, HAPSTR1, HAUS6, HBS1L, HCFC1, HDAC5, HDAC7, HECW1, HELZ, HERC4, HIKESHI, HINT2, HIPK2, HIRA, HM13, HMGXB3, HOOK2, HOXC11, HPS1, HSD3B7, HSDL1, HSF1, HYAL1, IBTK, ICAM3, ICE2, IER2, IFI27L2, IFIT3, IFNAR1, IFT22, IFT56, IFT81, IGHMBP2, IKBKE, IL11, IL17RB, IL17RC, IL1RAP, IMMP1L, IMPDH1, ING1, INPP4A, INSR, INTS1, INTS3, IQCE, IRF2BPL, IRS2, ITPA, IVNS1ABP, JARID2, JMY, JOSD2, JTB, JUN, KATNB1, KATNIP, KAZALD1, KDM2B, KDM4C, KDM6A, KIAA0232, KIAA1217, KIAA1671, KIF1B, KIF21A, KIFC3, KLF3, KLHDC3, KLHL26, KMT5C, KRIT1, KRT10, KRT16, LATS2, LCLAT1, LETM2, LGR4, LIAT1, LIN54, LINS1, LLGL2, LRIF1, LRP11, LRP4, LRRC49, LSM14A, LTAP1, LTBP4, LTN1, LUZP1, LYRM1, LYRM2, LYSMD1, LZIC, MACO1, MACROD1, MAD1L1, MAF1, MAFK, MAGI1, MANEAL, MAP2K2, MAP3K10, MAP3K11, MAP3K21, MAP3K5, MAP3K6, MAP4K3, MAPK8, MAPK8IP1, MAPK8IP3, MAPKAP1, MARF1, MARK3, MATK, MAX, MAZ, MBNL1, MCC, MCEE, MCF2L, MCM8, MDM4, MEAK7, MED18, MED20, MED27, MEIS2, MEN1, METTL18, METTL23, METTL26, MEX3D, MGA, MGAT2, MGAT4B, MIER1, MIF, MINDY1, MIS18A, MLLT3, MLST8, MMP17, MMS22L, MN1, MON1B, MOSPD1, MPG, MPND, MPRIP, MPST, MRPL11, MRPL18, MRPL23, MRPL34, MRPL41, MRPL51, MRPL53, MRPL57, MRPS12, MRPS15, MRPS18C, MRPS26, MRTFB, MSANTD4, MSH5, MSL3, MSRB2, MTCL1, MTFR1, MTHFSD, MTMR14, MTMR4, MTNAP1, MTRF1, MTRF1L, MTUS1, MTX3, MYL6B, MYO10, MYO18A, MYO5B, N4BP1, N4BP3, NAA38, NAA60, NAB2, NADK, NARF, NAV2, NBEAL1, NBPF9, NCOA1, NCOR2, NDOR1, NDUFV1, NEK1, NELFA, NEURL1, NFIA, NFKBIB, NGEF, NHSL1, NKIRAS2, NKX2-5, NME3, NME6, NPHP4, NR1H2, NRIP1, NRM, NSD2, NSD3, NSMF, NT5C2, NUDT1, NUDT19, NUMB, NUMBL, NXT1, OBSL1, ODC1, OGFOD2, OPTN, OSBPL1A, OSBPL5, OSBPL6, OSBPL8, OTUD4, PAAF1, PABPC3, PAK4, PALB2, PAM16, PAN3, PARD3, PASK, PAX6, PCM1, PCNX2, PCNX3, PDCD5, PDE4DIP, PDE8A, PDLIM2, PDSS2, PDXP, PEX1, PGGT1B, PHACTR2, PHF12, PHF21A, PHKA1, PHKG2, PHLDA3, PHLPP1, PIBF1, PID1, PIH1D1, PIK3C2A, PIK3R1, PIK3R2, PILRA, PIMREG, PIP4K2C, PITX1, PKD2, PKN3, PLCB4, PLCL2, PLEKHA2, PLEKHA3, PLEKHH3, PLK3, PLPBP, PLXNA3, PLXNB3, PNMA1, PNPLA2, PNPLA8, PNRC1, POC1A, POLL, POLQ, POLR2H, POLR3E, POLR3GL, POP4, PPA2, PPDPF, PPDPFL, PPFIBP1, PPIL3, PPM1B, PPP1R11, PPP1R12C, PPP1R13B, PPP1R15A, PPP1R15B, PPP1R26, PPP2R5A, PPP2R5C, PPP2R5E, PPP6R2, PRAF2, PRDM10, PRIM2, PRKCZ, PROSER1, PRR12, PRUNE1, PTBP2, PTP4A1, PTP4A2, PTPA, PTPN11, PTPN14, PTPRU, PYM1, PYURF, QRSL1, R3HCC1, R3HDM2, RAB10, RAB20, RAB27A, RAB29, RAB4A, RABGAP1L, RAD17, RAD23A, RAD51, RAD54L, RAD9A, RANBP10, RAP1GAP, RAP2C, RBBP8, RBIS, RBL2, RBM14-RBM4, RBM15B, RBSN, RCE1, RCHY1, RECQL5, RELB, RELT, REPS1, REX1BD, REXO1, RFNG, RGS12, RGS19, RHOBTB1, RILPL1, RMND5B, RMP64, RNASEH1, RNF167, RNF182, RNF220, RNF38, RNF40, RNPC3, ROMO1, RPGR, RPLP1, RPP25, RPS2, RPS6KA4, RPUSD3, RRAGB, RTL8A, RTN4, RUFY3, RUMY4, RUNX3, SAMD11, SAMD4B, SBNO2, SCAF1, SCAND1, SCAP, SCML1, SCML2, SCP2, SCRN3, SDCCAG8, SDR39U1, SECISBP2, SEMA4F, SETD5, SETD6, SETDB1, SFI1, SFMBT2, SGO1, SGSM2, SH3TC1, SHOC2, SHROOM1, SIPA1, SIPA1L2, SIRT6, SIVA1, SIX2, SIX5, SKI, SLC17A9, SLC25A1, SLC25A28, SLC27A3, SLC2A4RG, SLC35B3, SLC35H1, SLC36A1, SLC39A1, SLC3A1, SLC4A11, SLC71A2, SLC7A11, SLF2, SLMAP, SMAD6, SMIM15, SMPD1, SNAI2, SNAPC5, SNRPA, SNX15, SNX19, SNX33, SNX7, SNX8, SORBS3, SOS1, SOX12, SOX13, SP110, SPATA13, SPECC1, SPHK2, SPICE1, SPIRE2, SPOP, SPRED1, SPSB3, SPTBN2, SQOR, SRGAP1, SRP19, SRSF8, SSBP3, ST6GALNAC4, STARD7, STK4, STN1, STX10, STXBP5, STYX, SUFU, SULT1A1, SUMO3, SUV39H2, SWI5, SYDE1, SYNGAP1, SYNJ2BP-COX16, SYNM, SYNPO, TADA2A, TAF10, TAF12, TAF4, TAF5, TANK, TARS3, TATDN2, TBC1D1, TBC1D10B, TBC1D14, TBC1D17, TBL1X, TBX1, TCEAL8, TCF3, TECPR2, TEDC1, TENT4A, TEPSIN, TET2, TEX30, TFAP4, TFE3, TFEB, TFPT, THAP3, THAP4, TIMM21, TIMM9, TIMP4, TINAGL1, TIPARP, TJAP1, TK1, TKFC, TLCD3A, TLE3, TLE4, TMEM102, TMEM126A, TMEM160, TMEM184A, TMEM185A, TMEM39A, TMEM64, TMUB1, TNIK, TNK2, TNS3, TOLLIP, TOM1L1, TOM1L2, TOR1AIP2, TOR4A, TPM1, TPMT, TPRKB, TPT1, TRAIP, TRANK1, TRERF1, TREX1, TRIM2, TRIM3, TRIM59, TRMT2B, TRPT1, TSC22D1, TSC22D4, TSHZ2, TSKU, TSSC4, TSTD2, TTC27, TTN, TUBD1, TUBGCP3, TUFM, TUT4, TWNK, TXNDC11, TXNL4B, TYMP, UBAP1, UBN2, UBXN11, UHMK1, ULK4, UNC13B, UNC93B1, UNKL, UPP1, URI1, USP1, USP46, USP6NL, UVRAG, VEGFB, VGLL4, VIPAS39, VMA21, VPS13B, VPS54, VRK3, WDR19, WDR59, WDR81, WDR83, WDTC1, WHRN, WIPF1, WNK2, WSB2, WWC1, WWC3, WWTR1, XPO4, YAP1, YDJC, ZBED1, ZBED4, ZBTB11, ZBTB17, ZBTB2, ZBTB21, ZBTB38, ZBTB43, ZBTB47, ZBTB6, ZC3H7B, ZCCHC4, ZFP64, ZFYVE1, ZFYVE19, ZGRF1, ZHX2, ZHX3, ZIC5, ZMIZ1, ZMIZ2, ZMYM3, ZMYM4, ZMYND19, ZNF160, ZNF197, ZNF211, ZNF212, ZNF222, ZNF234, ZNF236, ZNF260, ZNF274, ZNF280D, ZNF300, ZNF318, ZNF319, ZNF33A, ZNF33B, ZNF41, ZNF45, ZNF48, ZNF485, ZNF496, ZNF503, ZNF507, ZNF562, ZNF584, ZNF593, ZNF628, ZNF629, ZNF639, ZNF655, ZNF664, ZNF672, ZNF703, ZNF746, ZNF787, ZNF839, ZNF865, ZNF92, ZNHIT3, ZRANB1, ZSCAN21, ZSCAN29, ZSCAN5A, ZXDC

Column: 41467_2022_28265_MOESM10_ESM.xlsx-Sheet1-Unnamed_3
Caption: of target mRNAs in mitotic cells as in interphase cells, or whether phosphorylation on Ser**7**  Supplementary Data 7
Genes (1037): ABCC10, ABCD4, ABHD14B, ABHD17B, ABI2, ABL1, ABL2, ABLIM1, ABTB2, ACACB, ACADS, ACOX3, ACTMAP, ADA, ADCY7, ADGRA2, ADGRB2, ADGRL1, ADH5, ADIPOR1, ADO, AFDN, AFF1, AFMID, AGAP3, AGO3, AGTPBP1, AIDA, AK4, AKAP17A, AKAP8L, AKR1C4, ALDH16A1, ALDH3B1, ALG13, ALKBH2, ALKBH7, ALKBH8, AMACR, AMZ2, ANK1, ANKRD13D, ANKRD27, ANKRD44, ANKRD54, ANXA3, APBB2, ARAF, ARHGAP11A, ARHGAP11B, ARHGAP12, ARHGAP17, ARHGAP45, ARHGEF11, ARHGEF17, ARHGEF28, ARIH2, ARL13B, ARMCX2, ARMCX4, ARRDC2, ASAH2B, ASB1, ASB8, ASCC3, ASF1A, ASPSCR1, ASXL1, ATAD5, ATAT1, ATE1, ATF2, ATF4, ATG101, ATG16L1, ATG2B, ATG4D, ATP13A2, ATP5F1D, ATP5IF1, ATP6V1B2, ATP8B2, ATRX, AUNIP, B3GALNT1, B3GNT9, BACE1, BAD, BAG6, BAHCC1, BAZ2A, BBIP1, BBS1, BBS7, BCL2L12, BCL7B, BECN1, BICD1, BICRA, BIVM, BLOC1S4, BLTP1, BLTP3A, BLVRA, BMAL1, BMP2K, BRD10, BROX, BTBD7, BTD, BTG1, BTN3A1, BTN3A2, BTN3A3, BTRC, BUD13, C11orf24, C19orf47, C1orf122, C1orf50, C2orf42, C9orf40, C9orf85, CABLES1, CACHD1, CACNA1G, CACTIN, CACUL1, CAMK1, CAMKMT, CAMLG, CAMSAP2, CAPRIN2, CARD10, CARD19, CARD6, CARMIL1, CARMIL2, CASD1, CASP8AP2, CAVIN1, CBX6, CCDC125, CCDC138, CCDC174, CCDC28B, CCDC32, CCDC85B, CCNI, CCNL2, CCP110, CCSER2, CD63, CDAN1, CDC42BPA, CDC42EP1, CDC42EP3, CDK17, CDK4, CDK5RAP2, CDK5RAP3, CDKL5, CDKN2A, CDR2, CDR2L, CEBPB, CENPA, CENPM, CEP131, CEP162, CEP170B, CEP350, CEP76, CEP89, CERT1, CGGBP1, CHAMP1, CHD2, CHN1, CHRNA5, CIAO2A, CISD3, CLEC16A, CLMP, CLN3, CLP1, CNOT4, CNST, CNTNAP1, CNTRL, CNTROB, COG6, COL27A1, COL3A1, COMTD1, COPS7B, COPS9, CORO7-PAM16, COX10, CPAP, CRACD, CRAMP1, CRCP, CRKL, CRLF1, CRLF3, CROCC, CSAG1, CSNK1D, CSTF3, CSTPP1, CTBP2, CTDSP1, CTIF, CTSF, CUX1, DAXX, DBF4, DCAF11, DCAF12, DCAF4, DCAF6, DCLRE1A, DDA1, DDR1, DDX51, DENND2B, DENR, DGKE, DHRS4L2, DHX34, DIAPH2, DIP2B, DIS3L2, DISP2, DLG4, DLG5, DLST, DMBT1, DMKN, DNAJA4, DNAJC10, DNAJC2, DNMBP, DNMT3A, DNPH1, DOCK4, DOCK5, DOHH, DOK4, DOP1A, DPH2, DPP7, DPP9, DPY19L3, DR1, DRC4, DROSHA, DUS1L, DUSP23, DVL1, E2F2, E2F6, ECHDC1, ECI1, ECSIT, EFCAB7, EGFL7, EGLN2, EID2, EIF4EBP2, ELFN2, ELP5, EML4, EMP2, ENGASE, ENO2, ENOSF1, ENOX1, ENTPD4, ENTREP3, EP300, EPHB2, EPN1, EPPK1, ERBIN, ERICH1, ESCO1, ETAA1, ETFDH, EVA1C, EXO1, EXOC5, EXOG, EZH1, F12, FAAP100, FAAP20, FAM114A1, FAM114A2, FAM120C, FAM133B, FAM13B, FAM204A, FAM222B, FAM91A1, FANCM, FBXL3, FBXO46, FBXW9, FCSK, FERRY3, FGF2, FGFR1, FGFRL1, FHOD3, FIG4, FIRRM, FIS1, FIZ1, FLCN, FLYWCH1, FMNL3, FOSL1, FSTL3, FTH1, FTL, FURIN, FXN, FYN, FYRD1, GADD45A, GAL, GALM, GAS2L1, GAS2L3, GAS6, GATA2, GCFC2, GDF15, GDPD5, GET4, GGPS1, GINS1, GIPC1, GIT1, GLCCI1, GLI2, GLIS2, GLUL, GMIP, GNPDA2, GOLPH3, GPAM, GPANK1, GPAT4, GPATCH3, GPBP1, GPBP1L1, GPSM2, GRAMD1A, GRK5, GSTM5, GTF2H2, GTF2H2C, GTF2H2C_2, GTPBP8, GUCD1, GULP1, H2AX, H2BC5, HAPSTR1, HAUS6, HBS1L, HCFC1, HDAC5, HDAC7, HECW1, HELZ, HERC2, HERC4, HIKESHI, HINT2, HIPK2, HIRA, HM13, HMGXB3, HMOX2, HOOK2, HOXC11, HPS1, HSD3B7, HSDL1, HSF1, HYAL1, IBTK, ICAM3, ICE2, IER2, IFI27L2, IFIT3, IFNAR1, IFT22, IFT56, IFT81, IGHMBP2, IKBKE, IL11, IL17RB, IL17RC, IL1RAP, IMMP1L, IMPDH1, ING1, INPP4A, INSR, INTS1, INTS3, IQCE, IRF2BPL, IRS2, ITPA, IVNS1ABP, JARID2, JMY, JOSD2, JTB, JUN, KATNB1, KATNIP, KAZALD1, KDM2B, KDM4C, KDM6A, KIAA0232, KIAA1217, KIAA1671, KIF1B, KIF21A, KIFC3, KLF3, KLHDC3, KLHL26, KMT5C, KRIT1, KRT10, KRT16, LATS2, LCLAT1, LETM2, LGR4, LIAT1, LIN54, LINS1, LLGL2, LRIF1, LRP11, LRP4, LRRC49, LSM14A, LTAP1, LTBP4, LTN1, LUZP1, LYRM1, LYRM2, LYSMD1, LZIC, MACO1, MACROD1, MAD1L1, MAF1, MAFK, MAGI1, MANEAL, MAP2K2, MAP3K10, MAP3K11, MAP3K21, MAP3K5, MAP3K6, MAP4K3, MAPK8, MAPK8IP1, MAPK8IP3, MAPKAP1, MARF1, MARK3, MATK, MAX, MAZ, MBNL1, MCC, MCEE, MCF2L, MCM8, MDM4, MEAK7, MED18, MED20, MED27, MEIS2, MEN1, METTL18, METTL23, METTL26, MEX3D, MGA, MGAT2, MGAT4B, MIER1, MIF, MINDY1, MIS18A, MLLT3, MLST8, MMP17, MMS22L, MN1, MON1B, MOSPD1, MPG, MPND, MPRIP, MPST, MRPL11, MRPL18, MRPL23, MRPL34, MRPL41, MRPL51, MRPL53, MRPL57, MRPS12, MRPS15, MRPS18C, MRPS26, MRTFB, MSANTD4, MSH5, MSL3, MSRB2, MTCL1, MTFR1, MTHFSD, MTMR14, MTMR4, MTNAP1, MTRF1, MTRF1L, MTUS1, MTX3, MYL6B, MYO10, MYO18A, MYO5B, N4BP1, N4BP3, NAA38, NAA60, NAB2, NADK, NARF, NAV2, NBEAL1, NBPF9, NCOA1, NCOR2, NDOR1, NDUFV1, NEK1, NELFA, NEURL1, NFIA, NFKBIB, NGEF, NHSL1, NKIRAS2, NKX2-5, NME3, NME6, NPHP4, NR1H2, NRIP1, NRM, NSD2, NSD3, NSMF, NT5C2, NUDT1, NUDT19, NUMB, NUMBL, NXT1, OBSL1, ODC1, OGFOD2, OPTN, OSBPL1A, OSBPL5, OSBPL6, OSBPL8, OTUD4, PAAF1, PABPC3, PAK4, PALB2, PAM16, PAN3, PARD3, PASK, PAX6, PCM1, PCNX2, PCNX3, PDCD5, PDE4DIP, PDE8A, PDLIM2, PDSS2, PDXP, PEX1, PGGT1B, PHACTR2, PHF12, PHF21A, PHKA1, PHKG2, PHLDA3, PHLPP1, PIBF1, PID1, PIH1D1, PIK3C2A, PIK3R1, PIK3R2, PILRA, PIMREG, PIP4K2C, PITX1, PKD2, PKN3, PLCB4, PLCL2, PLEKHA2, PLEKHA3, PLEKHH3, PLK3, PLPBP, PLXNA3, PLXNB3, PNMA1, PNPLA2, PNPLA8, PNRC1, POC1A, POLL, POLQ, POLR2H, POLR3E, POLR3GL, POP4, PPA2, PPDPF, PPDPFL, PPFIBP1, PPIL3, PPM1B, PPP1R11, PPP1R12C, PPP1R13B, PPP1R15A, PPP1R15B, PPP1R26, PPP2R5A, PPP2R5C, PPP2R5E, PPP6R2, PPT2, PRAF2, PRDM10, PRIM2, PRKCZ, PROSER1, PRR12, PRUNE1, PTBP2, PTP4A1, PTP4A2, PTPA, PTPN11, PTPN14, PTPRU, PYM1, PYURF, QRSL1, R3HCC1, R3HDM2, RAB10, RAB20, RAB27A, RAB29, RAB4A, RABGAP1L, RAD17, RAD23A, RAD51, RAD54L, RAD9A, RANBP10, RAP1GAP, RAP2C, RBBP8, RBIS, RBL2, RBM14-RBM4, RBM15B, RBSN, RCE1, RCHY1, RECQL5, RELB, RELT, REPS1, REX1BD, REXO1, RFNG, RGS12, RGS19, RHOBTB1, RILPL1, RMND5B, RMP64, RNASEH1, RNF167, RNF182, RNF220, RNF38, RNF40, RNPC3, ROMO1, RPGR, RPLP1, RPP25, RPS18, RPS2, RPS6KA4, RPUSD3, RRAGB, RTL8A, RTN4, RUFY3, RUMY4, RUNX3, RYBP, SAMD11, SAMD4B, SBNO2, SCAF1, SCAND1, SCAP, SCML1, SCML2, SCP2, SCRN3, SDCCAG8, SDR39U1, SECISBP2, SEMA4F, SETD5, SETD6, SETDB1, SFI1, SFMBT2, SGO1, SGSM2, SH3TC1, SHOC2, SHROOM1, SIPA1, SIPA1L2, SIRT6, SIVA1, SIX2, SIX5, SKI, SLC17A9, SLC25A1, SLC25A28, SLC27A3, SLC2A4RG, SLC35B3, SLC35H1, SLC36A1, SLC39A1, SLC3A1, SLC4A11, SLC71A2, SLC7A11, SLF2, SLMAP, SMAD6, SMIM15, SMPD1, SNAI2, SNAPC5, SNRPA, SNX15, SNX19, SNX33, SNX7, SNX8, SOD2, SORBS3, SOS1, SOX12, SOX13, SP110, SPATA13, SPECC1, SPHK2, SPICE1, SPIRE2, SPOP, SPRED1, SPSB3, SPTBN2, SQOR, SRGAP1, SRP19, SRSF8, SSBP3, ST6GALNAC4, STARD7, STK4, STN1, STX10, STXBP5, STYX, SUFU, SULT1A1, SUMO3, SUV39H2, SWI5, SYDE1, SYNGAP1, SYNJ2BP-COX16, SYNM, SYNPO, TADA2A, TAF10, TAF12, TAF4, TAF5, TANK, TARS3, TATDN2, TBC1D1, TBC1D10B, TBC1D14, TBC1D17, TBL1X, TBX1, TCEAL8, TCF3, TECPR2, TEDC1, TENT4A, TEPSIN, TET2, TEX30, TFAP4, TFE3, TFEB, TFPT, THAP3, THAP4, TIMM21, TIMM9, TIMP4, TINAGL1, TIPARP, TJAP1, TK1, TKFC, TLCD3A, TLE3, TLE4, TMEM102, TMEM126A, TMEM160, TMEM184A, TMEM185A, TMEM39A, TMEM64, TMUB1, TNIK, TNK2, TNS3, TOLLIP, TOM1L1, TOM1L2, TOR1AIP2, TOR4A, TPM1, TPMT, TPRKB, TPT1, TRAIP, TRANK1, TRERF1, TREX1, TRIM2, TRIM3, TRIM59, TRMT2B, TRPT1, TSC22D1, TSC22D4, TSHZ2, TSKU, TSSC4, TSTD2, TTC27, TTN, TUBD1, TUBGCP3, TUFM, TUT4, TWNK, TXNDC11, TXNL4B, TYMP, UBAP1, UBN2, UBXN11, UHMK1, ULK4, UNC13B, UNC93B1, UNKL, UPP1, URI1, USP1, USP46, USP6NL, UVRAG, VEGFB, VGLL4, VIPAS39, VMA21, VPS13B, VPS52, VPS54, VRK3, WDR19, WDR59, WDR81, WDR83, WDTC1, WHRN, WIPF1, WNK2, WSB2, WWC1, WWC3, WWTR1, XPO4, YAP1, YDJC, ZBED1, ZBED4, ZBTB11, ZBTB17, ZBTB2, ZBTB21, ZBTB38, ZBTB43, ZBTB47, ZBTB6, ZC3H7B, ZCCHC4, ZFP64, ZFYVE1, ZFYVE19, ZGRF1, ZHX2, ZHX3, ZIC5, ZMIZ1, ZMIZ2, ZMYM3, ZMYM4, ZMYND19, ZNF160, ZNF197, ZNF211, ZNF212, ZNF222, ZNF234, ZNF236, ZNF260, ZNF274, ZNF280D, ZNF300, ZNF318, ZNF319, ZNF33A, ZNF33B, ZNF41, ZNF45, ZNF48, ZNF485, ZNF496, ZNF503, ZNF507, ZNF562, ZNF584, ZNF593, ZNF628, ZNF629, ZNF639, ZNF655, ZNF664, ZNF672, ZNF703, ZNF746, ZNF787, ZNF839, ZNF865, ZNF92, ZNHIT3, ZRANB1, ZSCAN21, ZSCAN29, ZSCAN5A, ZXDC
